Paper: PMC11249508
Source: Rummagene, which extracts columns of genes from supplementary tables. Genes are given as human symbols even where the study used another organism, and not in the table's order.

Column: 10048_2024_Article_762.nxml-Table_1-Gene_symbol
Genes (11): SGCA, DYSF, LMNA, CLCN1, KBTBD13, DMD, SCN4A, RYR1, CAPN3, YES1, COL6A1

Column: 10048_2024_762_MOESM1_ESM.docx-0-ACTA1
Genes (27): CHAT, CAPN3, COL6A2, CACNA1S, DMD, COL6A1, ATP2A1, CHRND, CHRNE, BIN1, AGRN, COL6A3, DES, CFL2, CHKB, CNTN1, CLCN1, COLQ, BAG3, DAG1, CHRNA1, ANO5, CCDC78, CHRNB1, DNAJB6, CRYAB, CAV3

Column: 10048_2024_762_MOESM1_ESM.docx-0-DNM2
Genes (28): LAMA2, FHL1, MUSK, MYBPC3, MYH2, DYSF, KLHL40, MATR3, FKTN, MTM1, LARGE1, FLNC, HSPG2, GFPT1, GNE, KBTBD13, EMD, MEGF10, ITGA7, FKRP, LMNA, DOK7, DPAGT1, KCNJ2, DPM2, HINT1, LDB3, CRPPA

Column: 10048_2024_762_MOESM1_ESM.docx-0-MYH7
Genes (28): SYNE1, RAPSN, RXYLT1, SCN4A, TIA1, MYOT, SGCB, SGCA, SMCHD1, SELENON, SGCG, RYR1, CAVIN1, TNNT1, TPM3, POMGNT1, NEB, TRAPPC11, POMGNT2, SGCD, TCAP, POMT2, PLEC, SYNE2, TPM2, TMEM43, POMT1, TRIM32

Column: 10048_2024_762_MOESM2_ESM.docx-0-Gene
Genes (15): AGRN, MYH7, DMD, PLEC, FKRP, CAPN3, DOK7, POMT2, DYSF, SELENON, COL6A3, CHAT, ATP2A1, NEB, TTN
